Paper: PMC7733486
Source: Rummagene, which extracts columns of genes from supplementary tables. Genes are given as human symbols even where the study used another organism, and not in the table's order.

Column: 42003_2020_1487_MOESM3_ESM.xlsx-Controlling_rs9391681-Unnamed_6
Caption: and 6 HLA alleles are associated with NPC after the Bonferroni correction (P < **1**)  Supplementary Data 1
Genes (7): ABCF1, ATAT1, FLOT1, HLA-A, POLR1H, PPP1R10, TRIM26

Column: 42003_2020_Article_1487.nxml--Locus
Caption: and 6 HLA alleles are associated with NPC after the Bonferroni correction (P < **1**)  Association results of eight independent variants of NPC genetic susceptibility in discovery, validation, and combined phasesPintergenicRPP21*HLA-EHLA-AHLA-BTRIM31HLA-DQA1TRIM39/TRIM39-RPP21
Genes (5): HLA-A, HLA-B, HLA-DQA1, OCA2, TRIM31
